Paper: PMC12191428
Gene lists read by software from the paper's tables and supplementary files (Rummagene). Names were converted to human gene symbols, whatever the organism studied; row order is not kept.

Column: biomimetics-10-00356.nxml-Table_2-Function; biomimetics-10-00356.nxml-Table_3-DQDCS_vs
Genes (8): F5, F10, F9, F7, F8, F2, ATP5PF, F3

Column: biomimetics-10-00356.nxml-Table_4-Function; biomimetics-10-00356.nxml-Table_5-DQDCS_vs
Genes (10): F12, F5, F3, F11, F7, F10, F8, F9, ATP5PF, F2
